Paper: PMC11703795
Source: Rummagene, which extracts columns of genes from supplementary tables. Genes are given as human symbols even where the study used another organism, and not in the table's order.

Column: 12672_2025_1749_MOESM1_ESM.xlsx-Sheet1-Unnamed_3
Genes (56): HUWE1 BCL9L PDE4DIP FH TRIP11 TFAP4 MECOM SDC4 FAT3 MCM3AP KDM5A ZNF680 CASZ1 ING1 ARID5B NEFH TCF4 DICER1 DCSTAMP FAT2 FANCA BCL11B NSD2 ZNF626 LATS2 PDS5B MYD88 ATG7 ZNF814 SALL4 WNK2 ATRX ERBB2 ZNF208 ACVR1 TGFBR2 CACNA1A SMC1A TET2 RALGDS NOTCH1 DGCR8 KIF1A TP53 KMT2C RGL3 ZNF429 PAK2 CTNNB1 POLE ZNF93 ZNF721 PTCH1 BRCA2 SH2B3 PTPDC1
